Paper: PMC2749862 (part 1 of 3)
Gene lists read by software from the paper's tables and supplementary files (Rummagene). Names were converted to human gene symbols, whatever the organism studied; row order is not kept.

Column: 1755-8794-2-58.nxml--Gene_Symbol
Caption: in TM 86 cells based on the magnitude of fold change. These genes included RGC**3**  Top 24 differentially regulated genes in response to DEX, FA, or TA treatment in TM 93 cell lineUPREGULATEDOCA2ANGPTL7RGC32LSP1SAA1KCNB1ITGA10ANGPTL4FKBP5PF4ZBTB16KLF15MYOCDOWNREGULATEDENST00000344214KAL1GABRB1AQP1MXRA5PCDH19PER3CCRL1KIF4ACXADRRASL11B
Genes (22): ANGPTL4, ANGPTL7, ANOS1, AQP1, CXADR, FKBP5, GABRB1, ITGA10, KCNB1, KIF4A, KLF15, LSP1, MXRA5, MYOC, OCA2, PCDH19, PER3, PF4, RASL11B, RGCC, SAA1, ZBTB16

Column: 1755-8794-2-58-S1.xls-TM-86-Unique_to_FA_1
Caption: performed for each TM cell type, separately [for complete gene lists see additional file **1**]  Additional file 1Comparison of lists of differentially expressed genes in response to DEX, FA, and TA in TM 86 and TM 93. These lists show, for TM 86 and TM 93, the genes that were differentially regulated in response to a single treatment (DEX, FA, or TA), as well as the genes commonly expressed across multiple treatments  Click here for file
Genes (473): ABCA5, ABCB1, ABCC9, ABHD5, ABHD6, ACADSB, ADPRS, AFF4, AGAP4, AIMP2, AJUBA, AKAP13, AKR1B1, AKR1B10, ALDOC, ALG2, ALG9, ANAPC15, ANKRD18A, APOBEC3D, ARF5, ARHGAP18, ARHGAP29, ARHGAP35, ARHGEF3, ARMC8, ARPC4, ARVCF, ASPH, ATP1B1, ATP5PF, ATXN3, AVIL, B3GALNT1, B3GNT5, BAG2, BCAP29, BCAR3, BCKDK, BCL7C, BET1L, BGN, BHMT2, BLM, BLMH, BMAL2, BMI1, BMS1, BNC2, BNIP3, BST1, BTN3A1, C19orf18, C1orf167, C22orf15, C2CD5, C8orf58, CACNB3, CALML3, CALR, CAMK1, CAMK2N1, CAPN1, CAPN5, CCDC102B, CCL27, CCND3, CCNJL, CCNL1, CCR10, CD109, CDC40, CDC42EP2, CEP170, CEP20, CEP350, CEP78, CEP95, CERCAM, CFAP300, CHAF1B, CHIC2, CHRNB1, CHTF18, CIAO2A, CISH, CLEC2B, CLIP3, CLK4, CNBP, CNTROB, COG2, COQ7, COX15, CPT1C, CREM, CRLF1, CSRP2, CTSL, CUL4B, CX3CL1, CYSLTR1, CYTH2, CYTL1, DAB2, DACT1, DBNL, DGKD, DHRS1, DIAPH3, DIO2, DMAP1, DNAJC30, DPH2, DPYSL3, DSE, DSEL, DTX3, DUSP8, DYNC2H1, DYNC2I1, DYSF, ECHDC2, EDEM3, EHBP1, EIF4A1, EIF5, ELP1, EMC3, EMP1, EPB41L1, EPHA4, ERF, ERRFI1, ESYT2, EXOSC9, EXTL1, F2RL2, FADS1, FAM110A, FBXO2, FGD4, FIS1, FLT3LG, FN1, FNTA, FNTB, FXYD1, GABPB2, GAMT, GAREM1, GFER, GJC2, GNG5, GNL1, GNL3, GOLGA8A, GOSR2, GPAA1, GPR135, GPX4, GRINA, GSDMD, GSTM5, GTF2IRD2, GYPC, H1-2, H2AC6, H3C2, H4C14, HABP4, HAPLN3, HECTD3, HEMK1, HINT1, HIPK2, HPCAL1, HSD17B14, ICE2, IDS, IFI27, IGF2R, IMPA1, IRAK1BP1, IREB2, IRF7, ISCA2, ITGB5, ITIH4, ITPR3, ITPRID2, JADE2, KATNAL1, KCTD3, KEAP1, KLHL42, L3MBTL3, LARP4, LDHA, LENG8, LMF2, LRP8, LRRC8A, LRRIQ3, LSM14A, LSP1, LSR, LYAR, LYNX1, MAFG, MAN2A1, MANSC1, MAP3K20, MAP3K5, MAPK11, MAPKAPK2, MAT2A, MBOAT7, MDK, ME3, MED13L, MED17, MED22, MED25, MEF2D, MEGF11, METRNL, METTL5, METTL9, MEX3D, MFAP4, MMP19, MORC2, MPPE1, MRAS, MRM3, MRPL24, MRPL34, MSX2, MT1A, MT1B, MT1E, MT1G, MT1H, MT1X, MT2A, MTERF4, MYBL2, MYO6, NAGS, NAV1, NCAPG2, NECAP2, NECTIN1, NFATC1, NFKB2, NME4, NNMT, NOC2L, NOL3, NOP16, NOX4, NPAS1, NPR3, NQO1, NR0B1, NR2F6, NRG1, NRGN, NRP1, NRSN2, NUDT14, OGG1, OLFM2, ORAI1, PALMD, PAQR8, PAXBP1, PBX2, PCDH9, PCK2, PEG10, PF4, PF4V1, PHC2, PHETA1, PHF1, PHF11, PHF19, PHKG1, PHLDA3, PHYHIP, PIF1, PITX1, PKD2, PLAG1, PLCB1, PLEK2, PLEKHN1, PLGLB2, PLK2, PLPP3, PLPP6, PMS1, PNISR, PNKP, PNMA1, POC1A, POFUT3, POGLUT1, PPM1H, PPP1R3F, PPP1R9B, PRADC1, PRELP, PRKAB2, PRKACA, PRMT2, PRP4K, PSCA, PTGER1, PTOV1, PTPA, PTPDC1, PTPN11, PUS1, PYCR3, PYDC1, RAB10, RAB1B, RAB43, RAB9A, RABGGTB, RAD50, RARG, RASD1, RAX2, RBCK1, RBKS, RBL2, REPS2, RFLNB, RGS19, RGS5, RHOF, RIDA, RNF103, RNF213, RNH1, RORA, RRAD, RRM1, RSPH3, RTTN, RUFY2, RWDD4, SAMD14, SAXO6, SDS, SEC31B, SELENBP1, SELENOW, SEMA4F, SERHL2, SERTAD3, SETD7, SF1, SFRP4, SGCA, SH3BP5, SH3PXD2B, SHISA4, SHISA5, SLC22A17, SLC25A36, SLC2A4RG, SLC33A2, SLC35H1, SLC39A4, SLC50A1, SLC75A1, SMARCB1, SMARCD1, SMG1, SMO, SMYD3, SMYD4, SNN, SNX21, SORBS1, SP100, SPON2, SPRN, SRD5A1, SREK1, SRPX, SRPX2, SRSF11, SS18L1, STAC, STARD10, STAT3, STEAP2, STK36, STX16, STX5, STXBP4, SUV39H2, SYTL4, TACR2, TAGLN2, TAPBP, TCAP, TINF2, TMED1, TMED5, TMEM106B, TMEM160, TMEM88, TMT1B, TNFAIP1, TP53I13, TP53I3, TRA2A, TRIB3, TRIM16, TRIM22, TTC7A, TTPAL, TUBB8, TUT4, TXN, UBC, UBE2O, UBR7, UHMK1, UHRF1, UNKL, USP40, VDAC2, VEGFB, VHL, VPS13A, VPS37D, VSTM2L, WASF1, WASHC4, WBP1, WDR12, WDR19, WDR3, WDR83OS, WWP1, XPNPEP1, YIF1A, YIPF2, ZBTB1, ZC3H10, ZDHHC11, ZFAND2B, ZFYVE28, ZMYM2, ZMYND8, ZNF10, ZNF135, ZNF195, ZNF334, ZNF346, ZNF668, ZNF83, ZNF93, ZXDC, ZZEF1

Column: 1755-8794-2-58-S1.xls-TM-86-Unique_to_TAA_1
Genes (269): ABHD2, ACTN1, ADAMTSL1, AGAP4, AGT, AHNAK2, AK3, AKAP13, AKAP7, AKR1A1, ANP32E, APOC1, ARF3, ARHGAP33, ARMC8, ASB13, ATG7, ATP13A1, ATP6V1G2, ATP8B2, AURKA, AXL, B4GALT2, BBS10, BEND7, BET1, BUB1, C1GALT1, CA5B, CAMK2D, CCDC167, CCDC71, CCDC80, CD276, CD63, CDC20, CDK4, CDKL1, CDKN2A, CEP68, CES2, CHD7, CIAO1, CLIC1, CLIP2, CMKLR1, CNN2, COPS6, CREB5, CRIM1, CYP1B1, DAP, DBF4, DBNDD2, DCK, DDX41, DNAI4, DOCK10, DOCK6, DOK5, DPY19L3, DYNLRB2, EDN1, EHD3, EIF5, ELOVL6, EPB41L4B, EPHA2, ERICH1, ETS2, ETV1, EXOC7, F2R, F3, FAAP100, FGF5, FGFR2, FOSL1, FOXM1, FOXO1, FRMD6, FZD7, G0S2, GAL, GBF1, GCNT1, GGT6, GGT7, GINS3, GLI2, GMDS, GMIP, GNA11, GOLGA3, GOLGA5, GORAB, GPC2, GPR135, GPR161, GPT2, GSS, H2AZ1, H6PD, HAGH, HAT1, HMGA2, HSPA5, HSPB3, HTT, IL27, ILF3, IRAG1, IRS2, ITFG2, ITGA2, ITGA3, ITGA7, JCAD, KANK1, KANK2, KANSL1, KCNC4, KCNG1, KIAA0319L, KIAA1614, KIF15, KLF6, KRT32, LFNG, LMO7, LPCAT2, LY6E, MAGED1, MAPRE2, MCAM, MCAT, MCUB, MET, MEX3B, MKX, MMAB, MPDU1, MPHOSPH6, MRPL45, MYO10, NBPF1, NCDN, NEDD4L, NEK6, NFYB, NIBAN1, NLGN2, NR1D1, NT5E, NUDT14, OSBPL5, OXTR, PAMR1, PAPPA, PATJ, PCED1B, PDS5B, PEA15, PENK, PGBD3, PIK3R3, PJVK, PKM, PLCL1, PLEKHG4, PLGRKT, POFUT2, POGLUT2, POLB, PPIL1, PPM1F, PRDX5, PRNP, PRUNE2, PSIP1, PSMB6, PSMD10, PSPH, PTGS2, PTP4A1, PTPN2, RAB11A, RACGAP1, RALA, RAP2C, RARRES1, RCN3, REXO2, RHOBTB3, RHOC, RHOJ, RIMS2, RNF113A, RNF122, RNF5, RNH1, ROBO1, RTEL1, SAMD4B, SAP130, SBNO2, SCD, SCML1, SERPINB7, SFXN3, SH3KBP1, SH3RF1, SH3TC1, SHB, SHISA5, SIMC1, SLC20A1, SLC25A29, SLC39A10, SLC7A1, SLC7A6OS, SLC7A7, SLF2, SMC3, SORCS2, SPHK1, SPOP, SPRY4, SSR1, ST3GAL4, STK32B, TAF1D, TAGLN2, TANC1, TBC1D16, TBX2, TCEAL2, TCF3, TCF7, TIAM2, TICRR, TLE1, TLN2, TMEM123, TMEM38A, TMEM87B, TMSB4X, TPBG, TPMT, TPST2, TRIM13, TUBB, TUT1, UBA7, UBE2E1, UFSP2, ULBP2, WDR75, YPEL1, ZBTB46, ZCCHC24, ZHX2, ZNF106, ZNF107, ZNF277, ZNF513, ZNF532, ZNF618, ZWINT

Column: 1755-8794-2-58-S1.xls-TM-86-Unique_to_Dex_1
Genes (1184): AAAS, AASDH, AASDHPPT, AATF, ABCA2, ABCB10, ABCD1, ABCF2, ABI2, ABL1, ACADM, ACAP2, ACBD5, ACIN1, ACSS2, ACTB, ACTN4, ADAM9, ADAP2, ADNP2, AFF4, AFTPH, AGGF1, AHCTF1, AHDC1, AHI1, AIP, AKAP12, AKAP13, AKR1C1, ALAD, ALDH1B1, ALDH5A1, ALG6, ALKBH8, ALMS1, ALPK1, AMD1, AMOTL1, AMPD2, AMPH, ANAPC7, ANKHD1, ANKIB1, ANKRD11, ANKRD12, ANKRD13A, ANKRD17, ANKRD50, ANP32E, ANTXR2, AOC2, AP1G2, AP2A1, AP3D1, AP3M2, APIP, APPL1, ARAP3, ARHGAP5, ARHGEF1, ARHGEF10, ARIH2, ARL14EP, ARL5A, ARL6IP1, ARL8B, ARMC1, ARMCX3, ARMH4, ARRDC1, ARRDC2, ARRDC3, ASAP1, ASB8, ASH1L, ASPH, ATF7IP, ATG13, ATG9A, ATP10D, ATP2B1, ATP6AP2, ATP6V0A1, ATP8B2, ATRX, B3GALNT2, B4GALT1, BACE2, BAIAP2, BANP, BBX, BCAS3, BCAT2, BCL10, BCL7A, BCL9L, BCLAF1, BCORL1, BCR, BDP1, BICD1, BICD2, BIN1, BIVM, BLOC1S2, BLOC1S5, BLTP1, BMERB1, BMP1, BMP2K, BMP6, BMPR2, BOD1L1, BPTF, BRCC3, BRD1, BRD4, BRI3BP, BRMS1L, BRWD1, BRWD3, BSG, BTBD2, BTBD7, BTN2A2, BTN3A2, BUB3, C2CD2L, C2CD5, CA5B, CABIN1, CALD1, CAMKK2, CAMLG, CAPRIN2, CAPZB, CASP3, CASP7, CAVIN2, CBL, CBLB, CBX1, CCDC171, CCDC174, CCDC181, CCDC186, CCDC191, CCDC24, CCDC25, CCDC59, CCDC88A, CCDC91, CCND2, CCNG1, CCNK, CCNY, CCSAP, CD86, CDC14B, CDC14C, CDC40, CDC42, CDC42BPA, CDC42EP1, CDIPT, CDK11A, CDK14, CDK2, CDK6, CDKL3, CENPC, CENPK, CENPN, CENPW, CEP250, CEP290, CEP41, CEP57L1, CEP63, CEPT1, CERS4, CFL2, CGGBP1, CHD1, CHD6, CHD8, CHD9, CHFR, CHMP4B, CHST10, CHST5, CHST7, CHURC1, CIPC, CIRBP, CITED2, CITED4, CKS2, CLCF1, CLDN3, CLEC2D, CLEC3B, CLIC4, CLIP1, CLMN, CLN3, CLN8, CLPTM1, CNN1, CNN2, CNOT12, CNST, CNTLN, CNTNAP2, COA8, COG7, COL14A1, COL5A2, COL6A2, COL9A2, COMMD2, COQ10A, COX11, CPEB1, CPNE1, CPT1B, CPT2, CRAMP1, CRCP, CRIM1, CRTAP, CRTC2, CSF1, CSPP1, CST3, CTCF, CTDSPL2, CTSD, CTSZ, CTTNBP2NL, CXXC5, CYP2D6, CYP51A1, CYTH2, D2HGDH, DAG1, DAPK1, DCAF7, DCAF8, DCBLD1, DCXR, DDX24, DDX39A, DDX52, DENND1A, DENND2A, DFFA, DHX37, DHX40, DIAPH3, DICER1, DIP2C, DKK3, DLC1, DLGAP4, DLL1, DLST, DNAAF11, DNAI4, DNAJC21, DNAJC25, DNAJC3, DPF2, DRG2, DST, DSTYK, DUSP23, DUSP4, DYNC1LI2, DYNLT1, DYRK2, DZANK1, DZIP3, EDEM2, EDIL3, EEF1D, EEF2K, EFCAB11, EFCAB14, EFHC1, EHBP1, EHMT2, EID1, EIF2AK2, EIF2B3, EIF2S3, EIF3A, EIF4B, EIF4EBP1, EIF4G3, ELF4, EMC1, EML4, ENOX2, ENPP4, ENY2, EP300, EP400, EPC1, ERC1, ERGIC2, ERI3, ERLIN2, ESRRA, ESS2, ETV5, EXOC5, EZR, FADS2, FAM120A, FAM135A, FAM13B, FAM13C, FAM168A, FAM171B, FAM193A, FAM222B, FAM89B, FAM91A1, FANCI, FASTKD1, FAXDC2, FBF1, FBLIM1, FBLN5, FBN2, FBXL3, FBXO11, FBXO17, FBXO33, FBXO38, FBXO4, FBXO9, FEZ1, FGFR1, FGFR2, FGFR3, FHIP2A, FICD, FLOT1, FLYWCH1, FMR1, FNBP1L, FNDC3B, FOS, FOXD2, FOXP1, FRAT2, FRMD4A, FRYL, FTH1, G3BP2, GABPA, GALNT7, GAPVD1, GATA2, GATAD1, GCC2, GCFC2, GEMIN5, GGNBP2, GHDC, GLI2, GLO1, GLTP, GMCL1, GMEB1, GMNN, GNAZ, GNB1, GNL3L, GNPTAB, GOLGA3, GOLGA4, GOLIM4, GOLM2, GON4L, GOSR1, GPAM, GPATCH1, GPATCH11, GPR137B, GPR155, GPS2, GRK2, GSC, GSR, GSTM4, GTPBP8, H1-3, H2BC17, H2BC9, H3-3B, H3-4, H3-7, H3C3, H4C3, H4C4, HACD3, HARBI1, HAUS1, HDAC5, HDGF, HEG1, HERC2, HES6, HGH1, HK2, HMBOX1, HMGB1, HMGN5, HNRNPC, HNRNPU, HPS1, HSP90AA1, HSP90AB1, HSP90B1, HSPB1, HSPB6, HSPB7, HSPD1, HUWE1, HYLS1, IBTK, IDH3A, IDS, IDUA, IFI16, IFIH1, IFIT2, IFNE, IFT88, IGF2BP3, IGFBP6, IGHMBP2, IGLL1, IKZF4, IL11, IL17RC, ILRUN, INIP, IPO13, IRF2BP1, ISCA1, ITPK1, ITSN2, IWS1, IZUMO4, JAM3, JHY, JMJD1C, JOSD2, JPH2, KAT6B, KATNBL1, KCNE4, KCNK3, KCNMA1, KCTD1, KCTD11, KCTD12, KCTD15, KDM4A, KDM5B, KHDRBS1, KIAA0319L, KIAA0513, KIAA0586, KIDINS220, KIF16B, KIF1B, KIF3A, KIFC2, KIN, KLF4, KLF7, KLHL20, KMT2A, KMT2C, KMT2E, KPNB1, KRAS, KRR1, LACTB2, LAGE3, LAMB2, LARP1, LARS1, LATS2, LDAF1, LDHA, LEMD2, LEPROT, LGALS3, LONRF2, LPCAT3, LPP, LRATD1, LRP12, LRP6, LRRC34, LRRCC1, LSG1, LSS, MACROH2A1, MAD2L1BP, MAF1, MAGEE1, MAN1A2, MAP1LC3A, MAP4K4, MAP4K5, MAPDA, MARCHF2, MAZ, MBD2, MBNL2, MCEE, MCFD2, MCM5, MCOLN1, MCU, MDH1, MED1, MEGF8, MEIS3, METTL15, METTL21A, METTL25B, METTL2B, MGA, MGAT1, MIB1, MIB2, MICU2, MICU3, MIDEAS, MIER1, MINDY2, MIS18BP1, MLEC, MMP1, MMP23B, MMP28, MNT, MORN4, MPDZ, MPHOSPH10, MPLKIP, MPZL1, MRPL4, MRPL53, MSH3, MSRB1, MTCP1, MTF1, MTF2, MTG2, MTMR6, MTPN, MTR, MUC1, MUC20, MVK, MXD1, MXD4, MYADM, MYCBP2, MYH10, MYH9, MYL3, MYL9, MYLIP, MYO1E, MYO5A, MYO9B, MYOF, NAA35, NAPG, NAV1, NBPF11, NBPF14, NBPF15, NBPF3, NCBP2, NCOA3, NCOA7, NCOR1, NDE1, NDRG2, NDUFA12, NDUFS1, NECTIN3, NEK1, NEMF, NET1, NF2, NFIX, NHEJ1, NHERF2, NHS, NIBAN2, NIN, NINJ1, NIPBL, NIT2, NKTR, NMNAT1, NOB1, NOL8, NPEPL1, NPEPPS, NR1H2, NRIP3, NSD3, NSRP1, NT5C2, NT5DC2, NTN4, NUCKS1, NUCLEOLIN, NUP42, OCA2, ODAD4, OFD1, ORMDL2, OSBPL8, OSTM1, OTUD4, OTUD7B, OXR1, OXSR1, P3H4, PA2G4, PABPC4, PABPN1, PACS1, PACSIN3, PAG1, PAK1IP1, PALM2AKAP2, PALS1, PAPLN, PAPOLA, PARD3, PARD3B, PARP1, PARP14, PAX4, PBDC1, PBRM1, PBXIP1, PCDHB11, PCDHGA2, PCDHGA3, PCM1, PCNT, PCYT2, PDAP1, PDCD6IP, PDCD7, PDE4DIP, PDGFRA, PDK2, PDLIM5, PDLIM7, PDP1, PDPK1, PDS5B, PDXP, PDZD8, PES1, PEX11B, PFDN1, PFDN4, PFN1, PGBD4, PGGHG, PHAF1, PHC2, PHF2, PHF6, PHIP, PHTF2, PIAS1, PIERCE2, PIGT, PIGV, PIK3C2B, PIP4K2C, PIP5K1A, PIP5K1C, PITPNB, PKD2, PKN1, PKN2, PKNOX1, PKP2, PLAA, PLCB1, PLCD3, PLEKHA1, PLEKHA5, PLEKHB2, PLEKHG2, PLOD2, PLPP5, PLXND1, PNPLA8, POGZ, POLD3, POLG, POLK, POLR1C, POLR1F, POLR1G, POLR3A, POLR3B, POM121, POP1, PPFIA1, PPFIBP1, PPIA, PPIB, PPP1CB, PPP1R1B, PPP1R3D, PPP2R5E, PPP3CC, PPP3R1, PPP5C, PPP6R1, PPP6R2, PPT2, PPTC7, PRDM5, PRDX5, PREX1, PRICKLE3, PRKAA1, PRKAB2, PRKCI, PRKDC, PRKX, PRMT2IP, PRPF4, PRPF40B, PRRX2, PRSS12, PSAP, PSD3, PSIP1, PSMB2, PSMB3, PSMB8, PSMB9, PSME3IP1, PSRC1, PSTPIP2, PTGDS, PTK2, PTN, PTP4A2, PTPN1, PTPN11, PTPN18, PTPRK, PUM1, PURA, PURB, PURG, QKI, QSOX1, QTRT1, R3HDM2, RAB11FIP2, RAB31, RAB36, RAB43, RAB4B, RAB5B, RAB6C, RAB8B, RAB9B, RABGAP1, RABGAP1L, RABL6, RAC1, RAD9A, RANBP17, RANBP2, RAPGEF1, RASAL2, RASSF9, RAVER2, RBAK, RBM12, RBM14, RBM25, RBMXL1, RECQL, REEP3, REEP4, RELT, REV1, REXO2, RFC1, RFWD3, RFX7, RGL1, RGPD5, RGS12, RHOBTB1, RIF1, RIOK1, RLIM, RNF10, RNF121, RNF185, RNF216, RNF38, RNPEPL1, RNPS1, ROBO2, ROCK2, RPH3AL, RPL29, RPP38, RPRD1A, RPS6KA1, RPS6KC1, RRAS, RRAS2, RRBP1, RSF1, RSPO3, RUFY2, RUFY3, RWDD1, RYBP, S1PR3, SAFB2, SAPCD1, SATB1, SAV1, SBNO1, SCAF11, SCAMP1, SCAMP4, SCLY, SDAD1, SDCCAG8, SEC23A, SEC61B, SEC63, SECISBP2, SELENON, SEMA3E, SEPTIN5, SEPTIN6, SEPTIN7, SERBP1, SESN1, SETD2, SETX, SEZ6L2, SFI1, SFSWAP, SFXN4, SFXN5, SGF29, SH3BP4, SH3BP5, SH3KBP1, SHC3, SIKE1, SIPA1L2, SIRT7, SIX1, SKIC3, SLC12A9, SLC22A15, SLC25A1, SLC25A23, SLC25A35, SLC25A36, SLC2A10, SLC31A1, SLC35E1, SLC35E3, SLC43A1, SLC44A2, SLC4A2, SLC4A4, SLC4A7, SLC5A3, SLC71A1, SLC7A6, SLF2, SLFN5, SLK, SLU7, SLX1A, SLX4IP, SMAD1, SMAD2, SMAD5, SMAD6, SMAD7, SMARCA1, SMARCC1, SMG1, SMG6, SMOC1, SMTN, SMURF1, SMYD4, SNAPC4, SNRPB, SNRPN, SNX19, SNX33, SOCS6, SOD3, SORBS3, SORD, SP140, SPATA13, SPEN, SPOCK3, SPRING1, SPSB3, SPTBN1, SRA1, SRF, SRM, SRP72, SRRM1, SRSF10, SRSF4, SSH1, ST13, ST3GAL3, ST6GALNAC6, STAG2, STAU2, STIM1, STK11, STK17B, STK39, STK4, STT3B, STX6, STXBP6, SUGCT, SUGT1, SUPT16H, SUPT6H, SUPV3L1, SUZ12, SYDE1, SYNC, SYNCRIP, SYNGR1, SYNJ2BP, SYT11, TACC1, TADA3, TAF2, TAF5L, TANK, TAOK1, TARBP1, TBC1D1, TBC1D23, TBL1XR1, TBL1Y, TBL3, TCEA2, TCF12, TCF25, TCF7L1, TCFL5, TCN2, TDG, TENT5A, TEPSIN, TERF1, TESK1, TESK2, TET2, TFB1M, TFPI, TGFB1I1, TGFBRAP1, THOC6, THOC7, THRAP3, THSD4, TIFA, TIPRL, TJAP1, TJP1, TLE5, TLN1, TLN2, TM7SF2, TMEM102, TMEM119, TMEM260, TMEM63A, TMEM87A, TMSB10, TMTC2, TMTC3, TNFRSF14, TNIP1, TNRC6B, TOMM20, TOP2A, TPCN1, TPM1, TPM2, TPR, TRAF3, TRAPPC9, TRIM25, TRIM34, TRIM5, TRIM59, TRIM7, TRMT13, TRPM4, TRPM7, TSC22D4, TSLIG3A, TSNAX, TTC13, TTC17, TTC28, TTC3, TTF2, TUBGCP6, TUG1, TWSG1, TXLNA, TXLNG, TYSND1, TYW1, TYW3, UBA1, UBALD1, UBE2E3, UBE2G1, UBE2NL, UBE2W, UBE2Z, UBIAD1, UBR1, UBXN11, UBXN4, UCK1, UCP3, UFM1, UGCG, UGGT2, ULK3, UNC93B1, UPF3B, UQCRC1, USE1, USF1, USP13, USP21, USP33, USP34, USP4, USP51, UTP14A, UTP20, UTP3, VAC14, VAMP2, VANGL1, VASP, VEGFA, VEZF1, VGLL4, VILL, VMO1, VMP1, VNN2, VPS4A, VPS72, VTN, WASF2, WDFY3, WDR19, WDR36, WDR82, WDR97, WHAMM, WIPI2, WTAP, WWC3, WWOX, WWP2, WWTR1, XKR6, YBX1, YIPF5, YPEL2, YPEL3, YPEL4, YTHDF2, YWHAB, ZBTB21, ZBTB38, ZBTB48, ZBTB8A, ZC2HC1A, ZC3H11A, ZC3H7A, ZCCHC17, ZCCHC2, ZCCHC7, ZDHHC1, ZDHHC13, ZDHHC14, ZDHHC17, ZDHHC21, ZEB1, ZFC3H1, ZFP90, ZFP91, ZFX, ZGPAT, ZKSCAN1, ZMYM6, ZNF12, ZNF143, ZNF148, ZNF182, ZNF214, ZNF215, ZNF226, ZNF227, ZNF236, ZNF24, ZNF280D, ZNF292, ZNF331, ZNF337, ZNF33B, ZNF358, ZNF365, ZNF395, ZNF462, ZNF580, ZNF587, ZNF644, ZNF654, ZNF658, ZNF660, ZNF667, ZNF691, ZNF692, ZNF697, ZNF704, ZNRF3, ZRANB1, ZRANB2, ZYX

Column: 1755-8794-2-58-S1.xls-TM-86-Unique_to_FA_and_TAA_1
Genes (213): A4GALT, ADAMTSL4, ADISSP, AEBP1, AFAP1, AKR1C1, AKTIP, AMMECR1, ANGPT1, ANK3, ANKRA2, APOL2, AR, ASPM, B9D1, BMP4, BTN3A1, C22orf23, CARD10, CARD14, CAV1, CAVIN3, CDH10, CDKN2B, CEBPE, CELF6, CERS6, CFHR3, CFLAR, CHRM3, CHTF18, CIART, CLASRP, CLSTN3, CNIH3, CNTN6, COL21A1, COPZ1, CRIP2, CUEDC1, CX3CL1, CYB5R3, DIAPH1, DKK2, DMAP1, DMD, DMKN, DNAJC1, DNM1, DORIP1, EBPL, EMILIN1, EMP3, EPHA4, ERMARD, EVA1C, EVL, FABP3, FAM177A1, FBXL13, FBXO16, GAB2, GABARAP, GATD1, GFUS, GGCX, GLI1, GLOD4, GNA11, GPD1L, GPD2, GPR39, HDAC7, ID4, IGF2BP2, IL18BP, IRF7, ITGA8, ITGB1BP2, ITGB3, JDP2, JUNB, KIF20A, KIF26B, KLHDC8B, KLHL24, KTN1, LARP4, LDLR, LEF1, LGALS1, LIFR, LIMD2, LRRC8E, LYSMD4, MAF, MAGED4, MAN1C1, MARCKS, MARCKSL1, MARVELD1, MB21D2, MC1R, MCAM, MCCC1, MCL1, MED22, MEX3D, MND1, MSN, MT1E, MTHFD1L, MXD4, NABP1, NASP, NCAM1, NEK11, NELFE, NFIA, NREP, NUDCD2, NYNRIN, OBSCN, P3H1, PANK2, PARD3, PCBP4, PCDH9, PDCD6, PER2, PEX10, PHLDB1, PHPT1, PIK3R1, PKP2, PLAAT5, PLK1, PLXNA2, PMF1, POLA2, PPARG, PPM1J, PPP1R18, PREPL, PTGIS, PTPRF, QTMAN, RAB33A, RAB3IL1, RAD1, RALY, RARRES2, RASA4, RASSF4, RESF1, RGS16, RHBDD2, RNF24, RORB, RSRP1, RUSF1, RXRA, S100A11, SCARA3, SCYL2, SDC3, SEC23A, SH3BP2, SHISA5, SINHCAF, SLC2A11, SLC30A1, SLC41A2, SLC7A11, SNX6, SOX8, SPSB1, SPTLC2, SRXN1, SSB, STARD13, STAT5A, STX4, SULF1, SYNE2, SYNJ2, TAMALIN, TCEA3, TEDC1, TEF, TENT4B, TFRC, TGFB1, TGFBR3, TGM1, TLE4, TMBIM1, TMEM106C, TMEM42, TNFAIP2, TOMM34, TRIB2, TRIM68, TSEN54, TSR2, TUBB, UBAP2, UCHL5, WSB1, XBP1, YBX3, ZNF500, ZNF630

Column: 1755-8794-2-58-S1.xls-TM-86-Unique_to_TAA_and_Dex_1
Genes (346): ABCA3, ABCB6, ACADSB, ACOT2, ACSS1, ACTRT3, ADAMTS9, ADCK2, AHRR, AK1, AKIP1, ALDH4A1, AMIGO2, AMOTL2, ANKFY1, ANKHD1-EIF4EBP3, AOC3, AOPEP, ARHGEF17, ARPC2, ASAP1, ASIC1, ATP8B1, ATP8B2, BACH1, BCAT1, BDNF, BTN3A3, C1QTNF6, C1QTNF7, C1orf198, CA13, CABIN1, CALCOCO1, CAMKK1, CASP1, CBR3, CCDC24, CCDC74B, CCDC90B, CCND1, CCNDBP1, CCNE1, CDH2, CEP170, CFLAR, CHKA, CHRDL2, CILP, CKB, CKLF, CMKLR1, CNRIP1, COBLL1, COL13A1, COL8A2, CREG1, CTIF, CTNNAL1, CTSF, CYP27A1, CYP2J2, DAPK2, DCBLD2, DCUN1D1, DCUN1D3, DDAH1, DDI2, DDIT4L, DESI2, DHRS3, DMPK, DOCK4, DOP1B, DPF3, DRAM2, DSN1, DTWD1, ECI1, ECT2, EEF2K, EFHD1, EFNB2, EOGT, ERGIC1, ERICH5, ETV1, EXOSC10, FABP5, FAM107B, FANCL, FAP, FBLN5, FBXO15, FBXO41, FBXW4, FHOD1, FKBP14, FKBP7, FOCAD, FOSL1, FOXO4, FRZB, FUS, FZD1, GABARAPL1, GADD45B, GDF5, GFOD1, GGCX, GGT7, GLIPR1, GLUD2, GMPS, GOLT1B, GP1BB, GPRC5B, GSC, GTF2H1, GTF2H4, GUCY1B1, GULP1, H2AZ1, HACD2, HACD4, HECW2, HGS, HHIP, HIVEP1, HMCN1, HMGA1, HNRNPA3, HPRT1, HSD17B6, HSPA2, IFI27, IFITM2, IL11RA, IL4R, ISCA1, ISLR, ITGA11, KCNMB1, KDELR2, KIAA1549L, KLF2, KLHL25, KRTAP2-4, LAMA3, LCAT, LGALS8, LIMA1, LIMS2, LMNB1, LMO7, LOX, LRRK1, LYN, LYPD5, MAFG, MAGED2, MAGEL2, MAP1B, MAP9, MARCHF3, MBOAT7, MECP2, MED14, MEGF6, MESP1, MITF, MLLT11, MLLT3, MORC4, MSANTD3, MSRB1, MYADM, MYLIP, N4BP2L1, NACC1, NCKIPSD, NDRG1, NFKBIZ, NIN, NIPSNAP3A, NMT2, NNT, NPFF, NR3C1, NUP205, NUPR1, OBSCN, ORAI2, OSBPL1A, OSBPL6, OSBPL9, P4HA3, PAIP1, PARM1, PCDH10, PCDHGA8, PDSS2, PGAP1, PGM1, PHLDA2, PIK3CD, PKNOX2, PLA2G4A, PLAAT1, PLAUR, PLB1, PLPBP, PLPP5, PMM2, POPDC2, PPME1, PPP1R14A, PPP1R14C, PRC1, PRDM11, PRELID3A, PRICKLE2, PSD3, PSMB2, PSORS1C1, PSPH, PTGS2, PTP4A2, PTTG2, PXK, RAB27B, RAB31, RAB34, RABGEF1, RAD21, RASSF1, RBM24, RBM6, RFC2, RHBDL2, RHEB, RNASE4, RND3, RPP25, RPUSD4, RRM2, RSPH14, SAT2, SBSPON, SCUBE2, SEC13, SELENOM, SEMA3A, SERINC5, SERPINE2, SGCD, SH2D5, SH3RF3, SHC1, SHCBP1, SHROOM3, SIX4, SLC20A2, SLC25A19, SLC25A22, SLC25A4, SLC27A1, SLC31A1, SLC31A2, SLC39A7, SLC40A1, SLC4A7, SLC6A19, SLIT2, SLMAP, SMC2, SMIM3, SNCA, SNRPA1, SNTA1, SNTB1, SNX21, SNX5, SOCS5, SOX4, SPOCD1, SPRY2, SRSF10, SSBP3, STAT1, SYNPO2, TAF15, TBC1D1, TBC1D8B, TEAD1, TEKT2, TESK1, TGFB3, TGFBI, THAP10, TLE5, TLL2, TM4SF1, TM4SF18, TMEM102, TMEM150A, TMEM171, TMEM26, TNIK, TNIP1, TNS1, TP53I11, TP53TG3, TPK1, TPX2, TRAK2, TRERF1, TRIM14, TRIOBP, TRIT1, TRO, TUBA1C, TUBB4B, TUT7, UACA, UCN, USP11, VEGFC, VEPH1, VGLL3, VSIR, WASHC4, WEE1, YPEL1, ZBTB44, ZDHHC7, ZFAND5, ZFP36L1, ZFPM2, ZNF185, ZNF468, ZNF503, ZNF609, ZNF628, ZNF70, ZRANB1

Column: 1755-8794-2-58-S1.xls-TM-86-Unique_to_FA_and_Dex_1
Genes (260): AAMDC, AATF, ADAM9, ADGRG1, ADORA2B, AGFG2, AIFM2, ALKBH2, ANKIB1, ANKRD10, ANKRD28, ANTXR2, APEX2, ASPH, ATP5IF1, BAZ1A, BBS12, BMAL2, BOK, BTRC, C14orf132, CACFD1, CALM3, CAPG, CAVIN3, CBFA2T2, CBX1, CBX7, CCDC90B, CCM2, CCND2, CCNL1, CDC42EP4, CDCA7L, CDH18, CDK14, CES2, CFH, CGNL1, CIB2, CLIC4, CLK1, CLK4, CMTM3, CNKSR3, COG6, COL10A1, COPRS, COX11, COX15, CTHRC1, CYB5R3, DAAM1, DGCR8, DIAPH2, DIRAS1, DISP1, DLC1, DNAJB12, DNAJB4, DNAJC16, DNAJC9, DPM2, DPY19L2, DYRK2, EIF4A1, ELOVL5, EMC2, ERO1A, ESPL1, FADS1, FADS2, FBXO30, FLOT1, FNBP4, FNDC5, FTH1, FUOM, G6PD, GALC, GALNT18, GCH1, GCNA, GNRH1, GOLGA2, GOLGA8A, GPBP1L1, GPR161, GPR68, GRB10, GSTZ1, GZF1, H1-4, H3C10, HAUS8, HERPUD1, HEXIM1, HHIPL1, HSF4, HSP90AA1, HSPA12A, ICAM1, IDH3A, IFRD1, IL11RA, IL17D, IMPA1, ISOC2, ITPRID2, JAK2, KCNJ14, KCNJ8, KCNMA1, KIAA1549, KIF13B, KIF3C, KLF10, KLF13, KLHL42, LAT, LHX4, LIPE, LTBP1, LURAP1, LZTS2, MAGI2, MAGI3, MAPK14, MAPKBP1, MECP2, MED29, MFSD12, MICALL2, MIER2, MPP7, MRAS, MRPS6, MSN, MSX1, MTRF1, MUC20, MYO1B, MYOZ3, NAGK, NAMPT, NDUFAF4, NEDD4L, NEK10, NFATC4, NFE2L1, NLK, NOC3L, NOP56, NPTXR, NR2C1, NSDHL, OGN, OGT, ORMDL2, OSGIN1, OSTM1, PALLD, PARP6, PCDHB8, PCSK9, PDE5A, PDGFRB, PDS5B, PGM3, PHLDB2, PHPT1, PIK3CA, PISD, PLEKHF1, PLEKHG5, PMVK, PNISR, POLG2, POLR3E, PPIF, PRKCA, PRKG1, PTH1R, PXN, PYGB, QSOX2, RAB22A, RAD18, RCL1, RDX, RFFL, RIBC1, RIPOR2, RMDN2, RNASEH2A, RNF152, RNF8, ROBO3, RRP9, RUFY3, RUNX2, SAP18, SAP30BP, SCN2A, SCN9A, SEC14L2, SEC31A, SELENOH, SFRP1, SHMT1, SLC25A13, SLC25A28, SLC25A32, SLC25A33, SLC29A3, SLC38A2, SLC5A6, SMAP2, SMIM43, SNAPC1, SPART, SPOP, SPSB1, SRSF6, ST3GAL1, STMN1, SYNCRIP, SYNGR1, TBC1D8, TBP, TES, TJP1, TLE6, TMTC4, TNS3, TOR1AIP2, TRAF1, TRAK2, TRAM1L1, TRIM46, TSPAN2, TTC14, TUBA1A, TUBB2A, TUBG2, UBL3, VEGFA, VPS13A, VPS25, WHR1, XAF1, YAP1, YEATS2, YKT6, ZBED1, ZDHHC11, ZFP64, ZGPAT, ZNF25, ZWILCH
